Paper: PMC10344862
Gene lists read by software from the paper's tables and supplementary files (Rummagene). Names were converted to human gene symbols, whatever the organism studied; row order is not kept.

Column: 41419_2023_5965_MOESM1_ESM.docx-0-Gene_name_
Caption: the authors laboratory and as previously described [17]. The sequences are presented in Tables **S2**  Supplementary file
Genes (57): TMOD3, CAD, PPIG, DSP, DDX10, SLC12A4, LARP1, SRRM2, CDK12, NES, FOSL2, MAP4, STX4, WASL, ANKRD11, CDK11B, NOP14, CBX5, RPL31, SRSF2, CCNL1, OTUD7B, CLASP2, HDGF, NUCKS1, C19orf33, STK24, EIF3D, MAP1S, SAMHD1, RPS6KA3, SRRM1, ARHGAP35, SACK1H, JUND, PHLDB2, AHCTF1, PELP1, CARHSP1, CTTN, TRIM28, AHNAK, ADD3, ARHGEF2, MTSS2, TASOR, PGK1, SPEN, PARP4, EPRS1, MTA1, MKI67, SRSF1, LIMA1, LMNA, TPD52L2, HNRNPD
